Paper: PMC5836539 (part 5 of 13)
Source: Rummagene, which extracts columns of genes from supplementary tables. Genes are given as human symbols even where the study used another organism, and not in the table's order.

Column: MSB-14-e7858-s005.xlsx-24_BRAFivsCTL-Gene_names
Caption: ~7,000 proteins and ~15,500 phosphosites with a localization probability > 0.75 (Dataset EV2 and **EV3**)  Dataset EV3  Click here for additional data file
Genes (774): ABCC1, ABCC2, ABCC5, ABI1, ABLIM3, ACAP2, ACIN1, ACLY, ADAM17, ADCY6, ADD3, ADNP, AFAP1, AFDN, AFTPH, AHCTF1, AHDC1, AHNAK, AKAP11, AKAP12, AKAP9, AKT1, AKT1S1, ALDOA, ALKBH5, AMPD2, ANAPC1, ANKRD17, ANKS1A, ANLN, ANP32A, ANTXR1, APBB2, APP, ARFGAP1, ARFGAP2, ARFGEF2, ARHGAP31, ARHGAP35, ARHGAP5, ARHGEF12, ARHGEF17, ARHGEF2, ARHGEF40, ARHGEF5, ARHGEF7, ARID1A, ARK2N, ARL6IP4, ARMC10, ASAP2, ATF2, ATF7IP, ATRX, ATXN2L, BACH1, BAD, BAG3, BAG6, BAIAP2L1, BAP1, BAZ1B, BBX, BCL7B, BCL7C, BCL9, BCLAF1, BIN1, BLVRA, BOD1L1, BRD2, BRD3, BRD8, BRPF1, BUD13, BYSL, C17orf75, C1orf198, C1orf52, CAD, CALD1, CAMK4, CAPRIN2, CAPZB, CARHSP1, CARMIL1, CASP7, CASP8AP2, CAST, CAV1, CCAR2, CCDC93, CCDC9B, CCNY, CD2AP, CDC23, CDC42BPA, CDC42BPB, CDC42EP1, CDC42EP4, CDCA3, CDH6, CDK13, CDV3, CENPA, CENPC, CEP170, CEP350, CEP68, CGN, CHAF1B, CHAMP1, CHD4, CHD7, CHD8, CHMP4B, CHRM3, CHTF18, CIC, CIITA, CIRSR, CLASP2, CLIC4, CLMN, CLN6, CLTA, CNN3, CNOT12, CNP, COPA, COPS3, CPEB4, CRTC3, CSPG4, CTNNA1, CTNNA3, CTNNB1, CTNND1, CTSD, CTTN, CTTNBP2NL, CUX1, CWC25, CWC27, CYBRD1, DAG1, DBN1, DBNL, DCLK1, DCP1A, DDX10, DDX3X, DDX55, DENND1A, DENND4A, DENND4C, DENND5A, DGCR8, DHX30, DIAPH1, DKC1, DLC1, DLG1, DLGAP4, DMAP1, DMXL1, DMXL2, DNAJB6, DNAJC2, DOCK10, DOCK4, DOCK5, DOCK7, DOCK9, DPF2, DST, DTD1, DUS3L, DUT, DYNC1I2, DYNC1LI1, DYNC1LI2, EDC3, EDC4, EEF1B2, EEF2K, EHBP1, EI24, EIF1, EIF2S2, EIF3B, EIF3H, EIF4B, EIF4EBP1, EIF4G1, EIF5B, EMD, EMSY, ENAH, EP400, EPB41L2, EPHA2, EPN1, EPS15, EPS15L1, ERBB2, ERCC5, ERCC6L, ERICH1, ESS2, ETS1, ETV6, F11R, FAM114A1, FAM120A, FAM171B, FAM20C, FAM53B, FAM53C, FARP1, FARSA, FASN, FERMT2, FHDC1, FIP1L1, FKBP15, FKBP1A, FKBP4, FLII, FMNL2, FMNL3, FNDC3A, FOSL1, FOXD2, FOXJ2, FOXK1, FOXK2, FRMD8, FXR1, FXR2, GAB1, GAPDH, GBF1, GFPT1, GIGYF1, GIGYF2, GLCCI1, GNG12, GOLGA4, GOLM1, GPATCH2, GPATCH8, GPHN, GPSM1, GTF2F1, GTF2I, GTF3C1, GTPBP1, GYS1, H1-2, H1-3, H1-5, HABP4, HCFC1, HDAC1, HDAC2, HDGF, HDGFL2, HECTD4, HIRIP3, HIVEP3, HLA-A, HMGA1, HMGA2, HMGN1, HNRNPA1, HNRNPA2B1, HNRNPDL, HNRNPK, HNRNPM, HNRNPUL2, HS1BP3, HSP90AA1, HTATSF1, HUWE1, HYCC1, IBTK, ICE1, IFI16, IGF2BP2, IL1A, ILF3, INF2, INPP5F, IQSEC2, IRF3, IRS1, IRS2, ITGA3, ITGB1BP1, ITGB4, ITPR3, ITPRID2, ITSN2, IWS1, JAKMIP2, JMY, JUN, JUNB, JUND, KATNIP, KCTD1, KDM2B, KIAA1143, KIAA1328, KIAA1549L, KIAA1671, KIDINS220, KIF13A, KIF16B, KIF1B, KIF23, KLC2, KMT2D, KRI1, KTN1, L1CAM, LAMB1, LARP1, LARP4, LARP6, LARP7, LIG1, LIG3, LIMA1, LIMCH1, LMNA, LMNB2, LMO7, LOXL4, LPCAT2, LRRC8D, LRRFIP1, LSM14A, MACF1, MAF1, MAP1A, MAP1B, MAP1S, MAP2, MAP3K11, MAP4, MAP4K4, MAP7D1, MAPK1, MAPK1IP1L, MAPK3, MAPK6, MARCKS, MARCKSL1, MARK3, MAVS, MCAM, MCM2, MDC1, MDFIC, MEF2A, MEPCE, MIA3, MICAL3, MID1, MIGA2, MKI67, MLF2, MLPH, MMGT1, MPRIP, MREG, MRGBP, MSH6, MSN, MTCL2, MTDH, MTFR1, MTFR1L, MTM1, MTSS2, MVB12A, MYLK, MYO18A, MYO1C, MYO1E, MYO9B, NAB2, NAMPT, NAP1L4, NAV1, NAV3, NBEA, NBN, NCAPD3, NCAPG, NCOA7, NCOR2, NDRG1, NDRG2, NEDD1, NEDD4L, NEFL, NELFB, NES, NF1, NF2, NFATC2, NFIC, NFIX, NFRKB, NHSL1, NIBAN1, NIBAN2, NIPBL, NKTR, NMT1, NOC2L, NOL4L, NOP56, NOP58, NPM1, NRBP1, NRDC, NRF1, NSD1, NSL1, NSUN2, NUCKS1, NUCLEOLIN, NUMA1, NUP205, NUP98, OGA, OGDHL, OGFR, OSBP, OSBPL11, OSTF1, OTUD4, OXR1, PA2G4, PABIR2, PABPN1, PAGR1, PALM2AKAP2, PAM, PAN2, PAN3, PANK2, PARD3B, PAXX, PCBP1, PCDH1, PCF11, PCM1, PCNP, PCYT1A, PDCD4, PDE1C, PDHA1, PDIA6, PDLIM5, PDS5B, PDZRN3, PEA15, PELP1, PEX19, PGRMC2, PHF3, PHIP, PHKA2, PHKB, PHLDA3, PHLDB1, PHLDB2, PHRF1, PIEZO1, PIK3C2A, PIK3C3, PJA2, PKM, PKN1, PKP2, PLCB3, PLCE1, PLEC, PLEKHA2, PLEKHA4, PNKP, PNPLA2, POM121C, PPAN, PPFIBP1, PPID, PPP1R12A, PPP1R7, PPP6R3, PRAG1, PRKAA1, PRKAR1A, PRKCA, PRKCD, PRKCI, PRKD1, PRKD2, PRP4K, PRR11, PRRC2A, PRUNE2, PSEN2, PSIP1, PTK2, PTPN12, PUM2, PURB, PWP1, RAB1A, RAB7A, RAD18, RAD23B, RALBP1, RANBP1, RANBP2, RAP1GAP2, RAPH1, RASAL2, RB1, RBM10, RBM14, REM1, REPIN1, REPS1, RETREG3, RFTN2, RGPD5, RHBDF2, RIC8A, RICTOR, RIF1, RILPL1, RIOK2, RNF169, RNF213, RPS17, RPS3, RPS6, RPS6KA1, RPS6KA3, RREB1, RRM2, RSF1, RSL1D1, SACK1H, SAFB, SAMD1, SAMD4A, SAMD4B, SAP30BP, SBNO1, SCAF1, SCAF11, SCAMP3, SCARF2, SCG2, SCRIB, SCYL1, SDCBP, SDF4, SEC22B, SEC61B, SENP6, SEPTIN9, SERBP1, SF1, SF3B1, SGTA, SH3GL1, SH3KBP1, SH3PXD2A, SHROOM2, SIPA1L2, SIPA1L3, SKIC2, SLC12A2, SLC16A1, SLC25A46, SLC2A1, SLC2A13, SLC35F6, SLC4A1AP, SLC7A11, SLC7A5, SLTM, SMARCA4, SMARCAD1, SMARCC2, SMARCD2, SMC4, SMC5, SMC6, SND1, SNTB1, SNTB2, SNW1, SNX14, SNX5, SORBS1, SORBS2, SORBS3, SORT1, SOX10, SOX6, SP3, SPATS2L, SPCS2, SPINDOC, SPRED1, SPRED2, SPTBN1, SQSTM1, SRFBP1, SRRM2, SRRT, SRSF6, SRSF7, SRSF9, STAG2, STARD13, STAT3, STIM1, STK10, STK24, STMN1, STRA6, STRIP2, STUB1, STX10, STXBP1, SUCO, SUN2, SVIL, SYNM, SYNPO, SYNRG, SZRD1, TAF7, TAGLN2, TALDO1, TANC2, TAOK1, TASOR, TBC1D10B, TBC1D4, TBC1D5, TBC1D9B, TBX2, TBX3, TCOF1, TES, TFAP2C, TFAP4, TFIP11, TFPT, TGOLN2, TGS1, THRAP3, TIAM1, TIPIN, TJAP1, TJP1, TJP2, TK1, TLE4, TMEM200A, TMEM230, TMEM87A, TMF1, TMSB4X, TNC, TNIK, TNRC6A, TNRC6B, TNS2, TNS3, TOM1L2, TOMM34, TOP2A, TOP2B, TOPORS, TOR1AIP1, TP53BP1, TP53BP2, TPD52L2, TPR, TRAFD1, TRAPPC8, TRAPPC9, TRIM2, TRIM28, TRIM56, TRIO, TRIOBP, TRIP12, TRPT1, TSC22D2, TWF1, TXLNA, UBA1, UBA6, UBAP2L, UBE4B, UBR1, UBR4, UBR5, UBXN2B, UCKL1, UGP2, UNK, UPF1, UPF2, USP11, USP16, USP20, USP39, USP42, USP47, UTP14A, UTP20, UTP3, VIM, VPS50, WDFY3, WDR20, WDR33, WDR70, WFS1, WIPF1, WNK1, WTAP, WWTR1, XPC, XRCC1, XRCC6, XRN2, YAP1, ZBTB20, ZBTB21, ZBTB40, ZBTB7B, ZC3H13, ZC3H18, ZC3H4, ZC3HAV1, ZC3HC1, ZCCHC17, ZDHHC20, ZEB2, ZFYVE16, ZFYVE19, ZMYM3, ZMYM4, ZNF148, ZNF217, ZNF579, ZNF740, ZRANB2, ZYX

Column: MSB-14-e7858-s005.xlsx-24_BRAFivsCTL-Gene_names_1
Caption: ~7,000 proteins and ~15,500 phosphosites with a localization probability > 0.75 (Dataset EV2 and **EV3**)  Dataset EV3  Click here for additional data file
Genes (792): ABCC1, ABCC2, ABCC5, ABI1, ABLIM3, ACAP2, ACIN1, ACLY, ADAM17, ADCY6, ADD3, ADNP, AFAP1, AFDN, AFTPH, AHCTF1, AHDC1, AHNAK, AKAP11, AKAP12, AKAP9, AKT1, AKT1S1, ALDOA, ALKBH5, AMPD2, ANAPC1, ANKRD17, ANKS1A, ANLN, ANP32A, ANTXR1, ANXA2, APBB2, APP, ARFGAP1, ARFGAP2, ARFGEF2, ARHGAP31, ARHGAP35, ARHGAP5, ARHGEF12, ARHGEF17, ARHGEF2, ARHGEF40, ARHGEF5, ARHGEF7, ARID1A, ARK2N, ARL6IP4, ARMC10, ASAP2, ATF2, ATF7IP, ATRX, ATXN2L, BACH1, BAD, BAG3, BAG6, BAIAP2L1, BAP1, BAZ1B, BBX, BCL7B, BCL7C, BCL9, BCLAF1, BIN1, BLVRA, BOD1L1, BRD2, BRD3, BRD8, BRPF1, BUD13, BYSL, C17orf75, C1orf198, C1orf52, CAD, CALD1, CAMK4, CAPRIN2, CAPZB, CARHSP1, CARMIL1, CASP7, CASP8AP2, CAST, CAV1, CCAR2, CCDC93, CCDC9B, CCNY, CD2AP, CDC23, CDC42BPA, CDC42BPB, CDC42EP1, CDC42EP4, CDCA3, CDH6, CDK11B, CDK13, CDV3, CENPA, CENPC, CEP170, CEP350, CEP68, CGN, CHAF1B, CHAMP1, CHD4, CHD7, CHD8, CHMP4B, CHRM3, CHTF18, CIC, CIITA, CIRSR, CLASP2, CLIC4, CLIP1, CLMN, CLN6, CLTA, CNN3, CNOT12, CNP, COPA, COPS3, CPEB4, CRTC3, CSPG4, CTNNA1, CTNNA3, CTNNB1, CTNND1, CTSD, CTTN, CTTNBP2NL, CUX1, CWC25, CWC27, CYBRD1, DAG1, DBN1, DBNL, DCLK1, DCP1A, DDX10, DDX3X, DDX55, DENND1A, DENND4A, DENND4C, DENND5A, DGCR8, DHX30, DIAPH1, DKC1, DLC1, DLG1, DLGAP4, DMAP1, DMXL1, DMXL2, DNAJB6, DNAJC2, DOCK10, DOCK4, DOCK5, DOCK7, DOCK9, DPF2, DST, DTD1, DUS3L, DUT, DYNC1I2, DYNC1LI1, DYNC1LI2, EDC3, EDC4, EEF1B2, EEF2K, EHBP1, EI24, EIF1, EIF2S2, EIF3B, EIF3H, EIF4B, EIF4EBP1, EIF4G1, EIF5B, EMD, EMSY, ENAH, ENSA, EP400, EPB41L2, EPHA2, EPN1, EPS15, EPS15L1, ERBB2, ERCC5, ERCC6L, ERICH1, ESS2, ETS1, ETV6, F11R, FAM114A1, FAM120A, FAM171B, FAM20C, FAM53B, FAM53C, FARP1, FARSA, FASN, FERMT2, FHDC1, FIP1L1, FKBP15, FKBP1A, FKBP4, FLII, FMNL2, FMNL3, FNDC3A, FOSL1, FOXD2, FOXJ2, FOXK1, FOXK2, FRMD8, FXR1, FXR2, GAB1, GAPDH, GBF1, GFPT1, GIGYF1, GIGYF2, GLCCI1, GNG12, GOLGA4, GOLM1, GPATCH2, GPATCH8, GPHN, GPSM1, GTF2F1, GTF2I, GTF3C1, GTPBP1, GYS1, H1-2, H1-3, H1-5, HABP4, HCFC1, HDAC1, HDAC2, HDGF, HDGFL2, HECTD4, HIRIP3, HIVEP3, HLA-A, HLA-DRB1, HMGA1, HMGA2, HMGN1, HNRNPA1, HNRNPA2B1, HNRNPDL, HNRNPK, HNRNPM, HNRNPUL2, HS1BP3, HSP90AA1, HSPA1B, HTATSF1, HUWE1, HYCC1, IBTK, ICE1, IFI16, IGF2BP2, IL1A, ILF3, INF2, INPP5F, IQSEC2, IRF3, IRS1, IRS2, ITGA3, ITGB1BP1, ITGB4, ITPR3, ITPRID2, ITSN2, IWS1, JAKMIP2, JMY, JUN, JUNB, JUND, KATNIP, KCTD1, KDM2B, KIAA1143, KIAA1328, KIAA1549L, KIAA1671, KIDINS220, KIF13A, KIF16B, KIF1B, KIF23, KLC2, KMT2D, KRI1, KTN1, L1CAM, LAMB1, LARP1, LARP4, LARP6, LARP7, LIG1, LIG3, LIMA1, LIMCH1, LMNA, LMNB1, LMNB2, LMO7, LOXL4, LPCAT2, LRRC8D, LRRFIP1, LSM14A, MACF1, MAF1, MAP1A, MAP1B, MAP1S, MAP2, MAP3K11, MAP4, MAP4K4, MAP7D1, MAPK1, MAPK1IP1L, MAPK3, MAPK6, MARCKS, MARCKSL1, MARK3, MAVS, MCAM, MCM2, MDC1, MDFIC, MEF2A, MEPCE, MIA2, MIA3, MICAL3, MID1, MIGA2, MKI67, MLF2, MLPH, MMGT1, MPRIP, MREG, MRGBP, MSH6, MSN, MTCL2, MTDH, MTFR1, MTFR1L, MTM1, MTSS2, MVB12A, MYL12A, MYLK, MYO18A, MYO1C, MYO1E, MYO9B, NAB2, NAMPT, NAP1L4, NAV1, NAV3, NBEA, NBN, NCAPD3, NCAPG, NCOA7, NCOR2, NDRG1, NDRG2, NEDD1, NEDD4L, NEFL, NELFB, NES, NF1, NF2, NFATC2, NFIC, NFIX, NFRKB, NHSL1, NIBAN1, NIBAN2, NIPBL, NKTR, NME2, NMT1, NOC2L, NOL4L, NOP56, NOP58, NPM1, NRBP1, NRDC, NRF1, NSD1, NSL1, NSUN2, NUCKS1, NUCLEOLIN, NUMA1, NUP205, NUP98, OGA, OGDHL, OGFR, OSBP, OSBPL11, OSTF1, OTUD4, OXR1, PA2G4, PABIR2, PABPN1, PAGR1, PALM2AKAP2, PAM, PAN2, PAN3, PANK2, PARD3B, PAXX, PCBP1, PCDH1, PCF11, PCM1, PCNP, PCYT1A, PDCD4, PDE1C, PDHA1, PDIA6, PDLIM5, PDS5B, PDZRN3, PEA15, PELP1, PEX19, PGRMC2, PHF3, PHIP, PHKA2, PHKB, PHLDA3, PHLDB1, PHLDB2, PHRF1, PIEZO1, PIK3C2A, PIK3C3, PJA2, PKM, PKN1, PKP2, PLCB3, PLCE1, PLEC, PLEKHA2, PLEKHA4, PNKP, PNPLA2, POM121C, PPAN, PPFIBP1, PPID, PPP1R12A, PPP1R7, PPP6R3, PRAG1, PRKAA1, PRKAR1A, PRKCA, PRKCD, PRKCI, PRKD1, PRKD2, PRKD3, PRP4K, PRR11, PRRC2A, PRUNE2, PSEN2, PSIP1, PTK2, PTPN12, PUM2, PURB, PWP1, RAB1A, RAB7A, RAD18, RAD23B, RALBP1, RANBP1, RANBP2, RAP1GAP2, RAPH1, RASAL2, RB1, RBM10, RBM14, RCAN3, REM1, REPIN1, REPS1, RETREG3, RFTN2, RGPD1, RGPD5, RHBDF2, RIC8A, RICTOR, RIF1, RILPL1, RIOK2, RNF169, RNF213, RPLP0, RPS17, RPS27, RPS27A, RPS3, RPS6, RPS6KA1, RPS6KA3, RRAGC, RREB1, RRM2, RSF1, RSL1D1, SACK1H, SAFB, SAMD1, SAMD4A, SAMD4B, SAP30BP, SBNO1, SCAF1, SCAF11, SCAMP3, SCARF2, SCG2, SCRIB, SCYL1, SDCBP, SDF4, SEC22B, SEC61B, SENP6, SEPTIN9, SERBP1, SF1, SF3B1, SGTA, SH3GL1, SH3KBP1, SH3PXD2A, SHROOM2, SIPA1L2, SIPA1L3, SKIC2, SLC12A2, SLC16A1, SLC25A46, SLC2A1, SLC2A13, SLC35F6, SLC4A1AP, SLC7A11, SLC7A5, SLTM, SMARCA4, SMARCAD1, SMARCC2, SMARCD2, SMC4, SMC5, SMC6, SND1, SNTB1, SNTB2, SNW1, SNX14, SNX5, SORBS1, SORBS2, SORBS3, SORT1, SOX10, SOX6, SP3, SPATS2L, SPCS2, SPINDOC, SPRED1, SPRED2, SPTBN1, SQSTM1, SRFBP1, SRRM2, SRRT, SRSF6, SRSF7, SRSF9, STAG2, STARD13, STAT3, STIM1, STK10, STK24, STMN1, STRA6, STRIP2, STUB1, STX10, STXBP1, SUCO, SUN2, SVIL, SYNM, SYNPO, SYNRG, SZRD1, TAF7, TAGLN2, TALDO1, TANC2, TAOK1, TASOR, TBC1D10B, TBC1D4, TBC1D5, TBC1D9B, TBX2, TBX3, TCOF1, TES, TFAP2C, TFAP4, TFIP11, TFPT, TGOLN2, TGS1, THRAP3, TIAM1, TIPIN, TJAP1, TJP1, TJP2, TK1, TLE4, TMEM200A, TMEM230, TMEM87A, TMF1, TMSB4X, TNC, TNIK, TNRC6A, TNRC6B, TNS2, TNS3, TOM1L2, TOMM34, TOP2A, TOP2B, TOPORS, TOR1AIP1, TP53BP1, TP53BP2, TPD52L2, TPR, TRAFD1, TRAPPC8, TRAPPC9, TRIM2, TRIM28, TRIM56, TRIO, TRIOBP, TRIP12, TRPT1, TSC22D2, TUBA1B, TWF1, TXLNA, UBA1, UBA6, UBAP2L, UBE4B, UBR1, UBR4, UBR5, UBXN2B, UCKL1, UGP2, UNK, UPF1, UPF2, USP11, USP16, USP20, USP39, USP42, USP47, UTP14A, UTP20, UTP3, VIM, VPS50, WDFY3, WDR20, WDR33, WDR70, WFS1, WIPF1, WNK1, WTAP, WWTR1, XPC, XRCC1, XRCC6, XRN2, YAP1, ZBTB20, ZBTB21, ZBTB40, ZBTB7B, ZC3H13, ZC3H18, ZC3H4, ZC3HAV1, ZC3HC1, ZCCHC17, ZDHHC20, ZEB2, ZFYVE16, ZFYVE19, ZMYM3, ZMYM4, ZNF148, ZNF217, ZNF579, ZNF740, ZRANB2, ZYX

Column: MSB-14-e7858-s005.xlsx-24_Hsp90ivsBRAFi-Gene_names
Caption: ~7,000 proteins and ~15,500 phosphosites with a localization probability > 0.75 (Dataset EV2 and **EV3**)  Dataset EV3  Click here for additional data file
Genes (1035): AAK1, ABCF1, ABI2, ABL2, ACACA, ACAP2, ACIN1, ACOT8, ACOX1, ACSS2, ADAM9, ADAR, ADCY6, ADD3, ADNP, AFAP1, AFDN, AFF4, AHCTF1, AHNAK, AHNAK2, AKAP11, AKAP12, AKAP13, AKT1, AKT1S1, ALDOA, ALG3, ALS2, ALYREF, AMOTL2, AMPD2, ANK3, ANKRD13D, ANKRD17, ANKS1A, ANLN, ANTXR1, ANXA1, AP3D1, APBB2, APC, APP, ARAP1, ARB2A, ARFGAP1, ARFGAP2, ARFGEF1, ARFGEF2, ARHGAP12, ARHGAP21, ARHGAP23, ARHGAP31, ARHGAP32, ARHGAP35, ARHGAP39, ARHGAP5, ARHGDIA, ARHGEF11, ARHGEF12, ARHGEF17, ARHGEF18, ARHGEF2, ARHGEF5, ARHGEF6, ARHGEF7, ARID1A, ARID4B, ARL6IP4, ARMC10, ARMCX3, ARRB1, ASAP1, ASF1A, ASMTL, ATL1, ATN1, ATP1A1, ATP2A2, ATRX, ATXN2, ATXN2L, BABAM1, BAG6, BCAR1, BCL6, BCL9, BCL9L, BCLAF1, BCR, BET1, BMI1, BMP2K, BMS1, BNIP3L, BOD1L1, BRAF, BTAF1, BUD13, BYSL, C1QBP, C1orf21, C2CD5, CAD, CADM4, CALD1, CALR, CALU, CAMK2D, CAMK2G, CAMK4, CAMSAP1, CAMSAP2, CANX, CAPZB, CARMIL1, CASC3, CASP3, CAST, CAV1, CAVIN1, CAVIN3, CBFB, CBY1, CCAR2, CCDC86, CCDC93, CCDC9B, CCNY, CD2AP, CD2BP2, CD44, CD99, CDC37, CDC42BPA, CDC42BPB, CDC42EP1, CDC42EP3, CDC42EP4, CDCA3, CDK11B, CDK12, CDK13, CDK14, CDK16, CDKN2AIP, CDR2, CEP131, CEP164, CEP170, CEP170B, CEP192, CEP250, CEP41, CEP43, CERS2, CERT1, CFL1, CGN, CHAMP1, CHD1, CHD4, CHD8, CHD9, CHMP2B, CHMP4B, CHRM3, CIC, CIRBP, CKAP4, CLASP1, CLASP2, CLCC1, CLIC1, CLINT1, CLIP4, CLTA, CNNM3, CNOT11, CNOT12, CNOT2, CNOT4, CNP, CNR1, COIL, COLGALT1, COPA, COPS8, CREBBP, CRTC1, CRYBG3, CSRP1, CTNNA1, CTNNA3, CTNND1, CTTN, CTTNBP2NL, CUL4B, CUX1, CWC25, CYBRD1, DAAM1, DAB2, DAG1, DBN1, DCBLD2, DCLK1, DCP1A, DDB2, DDX10, DDX20, DDX21, DDX24, DDX47, DEK, DENND4A, DENND4C, DGCR8, DHCR7, DHX16, DIDO1, DIP2B, DKC1, DLC1, DLGAP4, DMXL1, DMXL2, DNAJB6, DNAJC2, DNAJC25, DNAJC6, DNAJC9, DOCK10, DOCK5, DOCK6, DOCK7, DOCK9, DPF2, DPH7, DRP2, DST, DSTN, DTD1, DVL3, DYNC1I2, EDC3, EEF1B2, EEF2K, EFR3B, EHBP1, EHMT2, EIF2A, EIF2AK1, EIF2S2, EIF3G, EIF3H, EIF4B, EIF4EBP1, EIF4ENIF1, EIF4G2, EIF4H, EIF5B, ELF1, ELOA, EML4, ENO1, ENTR1, EP400, EPB41L2, EPHA2, EPN2, EPS15, EPS15L1, EPS8, ERBIN, ERCC5, ERICH1, ERMN, ESYT2, EVA1A, EVI5, EWSR1, EXOC1, EXOC4, EZH2, F2R, FAM110B, FAM114A1, FAM171A1, FAM219A, FAM53C, FARP1, FARP2, FERMT2, FERMT3, FHIP2B, FIP1L1, FKBP15, FKBP5, FLII, FLNC, FMN2, FMNL2, FNBP1L, FNIP1, FOSL2, FOXJ2, FOXJ3, FOXK1, FOXK2, FOXO3, FRMD5, FXR1, FXR2, FYN, FYTTD1, GAB1, GAPDH, GAPVD1, GAREM1, GARRE1, GBF1, GCN1, GFPT1, GIGYF2, GLCCI1, GLCE, GOLGA4, GOLM1, GOLM2, GPATCH2, GPATCH8, GPHN, GPKOW, GSTCD, GTF2B, GTF2F1, GTF2I, GTF3C1, GTF3C2, GTF3C4, GTPBP4, GUCY1A1, GYS1, H1-10, H1-4, HCFC1, HDAC7, HDAC9, HDGF, HDGFL2, HDLBP, HEATR6, HEBP2, HECTD1, HECTD4, HERC1, HERC2, HEXIM2, HIPK2, HIVEP3, HLA-B, HMGA1, HMGN1, HMGXB4, HNRNPA2B1, HNRNPK, HNRNPLL, HNRNPM, HNRNPUL2, HPS5, HSD17B7, HSF1, HSP90AA1, HSP90B1, HSPA4, HSPB1, HSPD1, HSPH1, HTATSF1, HTT, HUWE1, HYCC1, IBTK, IFI16, IGF2R, IGFBP3, IL1RAP, INF2, INO80B, INPP5F, INTS3, IQGAP1, IQSEC2, IRF2BPL, IRS1, IRS2, ITGA3, ITGB1, ITGB8, ITPR3, ITPRID2, ITSN1, ITSN2, IVNS1ABP, JAKMIP2, JDP2, JMY, JPH1, JUN, KANK2, KAT7, KATNIP, KCNQ3, KCTD1, KCTD12, KCTD15, KDM5C, KHSRP, KIAA0930, KIAA1143, KIAA1549L, KIF13B, KIF1B, KIF23, KIF2C, KIRREL1, KLC1, KLC2, KLF12, KLHDC4, KMT2C, KNOP1, KPNA3, KRCC1, KSR1, KTN1, L1CAM, LARP1, LARP4, LARP4B, LARP7, LAS1L, LATS1, LEMD2, LGALS3BP, LIG1, LIG3, LIMA1, LIMCH1, LIMD1, LMBRD2, LMF2, LMNA, LMO7, LMTK2, LOXL4, LPCAT2, LRRFIP1, LRRFIP2, LRWD1, LUC7L2, LYST, LZTS1, LZTS2, M6PR, MACF1, MAGED2, MAP1A, MAP1B, MAP1S, MAP2, MAP2K2, MAP3K11, MAP4, MAP4K4, MAP4K5, MAP7D1, MAPK1, MAPK1IP1L, MAPK8IP3, MARCKS, MARCKSL1, MARK3, MAST2, MATR3, MAVS, MBOAT2, MBOAT7, MCAM, MCC, MDC1, MDFIC, MDN1, MECP2, MED1, MED12, MED9, MEPCE, MGA, MICALL2, MID1, MIDEAS, MINK1, MKI67, MOSPD2, MPRIP, MSH6, MSN, MTDH, MTM1, MTMR1, MTMR12, MTSS2, MTUS1, MTX3, MVB12A, MYBBP1A, MYH10, MYO18A, MYO1C, MYO1E, MYO9B, MYOF, N4BP1, NAA35, NAB2, NAF1, NAGK, NAP1L4, NASP, NAV1, NAV3, NCAM1, NCBP1, NCK1, NCOA7, NCOR1, NCOR2, NDRG1, NDRG2, NECTIN3, NEDD4L, NEK1, NELFB, NELFE, NES, NF1, NF2, NFATC2, NFIC, NFIX, NFRKB, NFX1, NGDN, NGFR, NHSL1, NIBAN1, NIBAN2, NIPBL, NKAP, NOC2L, NOL4L, NOP56, NOP58, NOS1AP, NPM1, NR3C1, NRBP1, NRF1, NSF, NSFL1C, NSUN2, NT5C, NUCKS1, NUCLEOLIN, NUFIP2, NUMA1, NUP107, NUP153, NUP205, NUP214, NUP98, OGFR, OLFML2A, OSBP, OSBPL11, OSBPL3, OSBPL9, OSMR, OSTM1, OTUD4, OXR1, PABIR1, PACS2, PAK1, PAK2, PALLD, PALM2AKAP2, PAM, PANK2, PARD3B, PARG, PARN, PARP12, PARVA, PAWR, PAXBP1, PCDH1, PCDH7, PCDHGC3, PCF11, PCM1, PCNP, PCNT, PCYT1A, PDCD4, PDE1C, PDIA4, PDLIM5, PDS5A, PDS5B, PDZRN3, PEA15, PEAK1, PEX1, PEX19, PEX5L, PFKFB3, PFKP, PGRMC1, PHACTR4, PHF2, PHF6, PHIP, PHLDA2, PHLDA3, PHLDB1, PHLDB2, PHRF1, PI4K2A, PI4KB, PIAS1, PIEZO1, PITPNB, PJA2, PKM, PKN1, PKP2, PKP4, PLA2G4A, PLCL1, PLEC, PLEKHA2, PLEKHA5, PLEKHG1, PLEKHM2, PLEKHO2, PLIN3, PLP1, PNN, POLD3, POLR2A, POLR3E, POMT2, POU3F2, PPAN, PPFIBP1, PPFIBP2, PPID, PPP1R12A, PPP1R12B, PPP1R12C, PPP1R9B, PPP2R5C, PPP4R2, PPP4R3A, PRCC, PRKAR1A, PRKAR1B, PRKAR2A, PRKAR2B, PRKCA, PRKCI, PRKD1, PRKDC, PRP4K, PRRC2A, PRRC2C, PRUNE2, PSEN1, PSIP1, PSMF1, PTK2, PTMS, PTPN12, PTPN14, PTPRF, PTPRZ1, PUM2, PXN, R3HDM1, RAB1A, RAB34, RABEP1, RABGEF1, RABL6, RAD18, RAD23A, RAD9A, RALBP1, RALGAPA1, RALGAPA2, RALGPS2, RANBP10, RANBP2, RAPGEF1, RAPGEF2, RASA3, RAVER1, RB1, RBBP7, RBM10, RBM14, RBM34, RBM39, RBM6, RBM7, RBM8A, RBMX, RC3H2, RCC1, REEP4, RELCH, REM1, REPS1, RETREG2, RETREG3, RFC1, RGCC, RHBDF1, RHBDF2, RICTOR, RIF1, RIOK2, RLF, RNF113A, RNF31, ROCK1, ROCK2, RPAP3, RPL23A, RPL27A, RPP30, RPS27, RPS3, RPS6, RPS6KA3, RPTOR, RREB1, RRM2, RRP15, RSL1D1, RSRC2, RTN4, RUNX1, SAE1, SAFB2, SAMD4A, SAMHD1, SAMM50, SASH1, SCAF1, SCAF11, SCAMP1, SCAMP4, SCARF2, SCFD1, SCG2, SCRIB, SDCBP, SDF4, SEC22B, SEC61B, SEL1L, SENP3, SENP6, SEPTIN9, SERBP1, SERPINH1, SET, SETD1A, SF3B1, SGTA, SGTB, SH2D4A, SH3KBP1, SH3PXD2A, SHB, SHROOM2, SHTN1, SIN3A, SIPA1, SIPA1L2, SIRT1, SLC12A2, SLC16A1, SLC23A2, SLC2A13, SLC35A5, SLC35F1, SLC4A7, SLC6A15, SLC7A11, SLITRK1, SLK, SMARCA4, SMARCA5, SMARCAD1, SMARCC2, SMARCD2, SMARCE1, SMG7, SMN1, SND1, SNIP1, SNTB1, SNTB2, SNX17, SNX27, SNX5, SNX6, SNX9, SON, SORBS1, SORBS2, SORBS3, SOX10, SP100, SPAG9, SPATA2L, SPATS2L, SPECC1, SPEN, SPINDOC, SPP1, SPRED1, SPRED2, SPTBN1, SQSTM1, SRFBP1, SRPK2, SRRM1, SRRM2, SRSF1, SRSF10, SRSF7, SSB, SSH2, SSH3, SSR3, STARD13, STAT3, STAU2, STIM2, STIP1, STK10, STK11IP, STMN1, STMN3, STRIP1, STRN4, STT3B, STUB1, STX10, STX7, STYX, SUCO, SUDS3, SUGP2, SVIL, SYDE2, SYNJ2, SYNM, SYNPO, SYNRG, TACC2, TAF10, TAF6, TAF7, TANC1, TAOK1, TAOK3, TARBP2, TBC1D10B, TBC1D15, TBC1D2B, TBC1D4, TBC1D5, TBC1D9B, TBX2, TCEAL3, TCF12, TCOF1, TCP1, TERF2, TEX2, TF, TFPI2, TGOLN2, THRAP3, TIAM1, TIPIN, TJAP1, TJP2, TK1, TLE3, TLN1, TLN2, TMBIM1, TMEM230, TMEM87A, TMEM94, TMF1, TMPO, TNC, TNIK, TNRC18, TNS2, TNS3, TOE1, TOP2A, TOR1AIP1, TOR1AIP2, TOX2, TP53BP1, TP53BP2, TPD52L2, TPR, TRAPPC10, TRIM16, TRIM2, TRIM56, TRIO, TRIP12, TRMT1, TRPM7, TRPS1, TRPT1, TRPV2, TSC22D4, TSSC4, TTC1, TTC7B, TTF1, TVP23B, TWF1, TXLNA, UBAP2L, UBE3A, UBXN2B, UBXN7, UCHL3, UCKL1, ULK1, UPF2, USP20, USP24, USP32, USP4, USP47, USP8, USP9X, UTP14A, UTP18, UTP20, VAMP5, VAPA, VAPB, VCL, VCP, VDAC1, VDAC2, VIM, VIPAS39, VPS13D, VPS26B, WASHC2C, WBP1L, WDFY3, WDR26, WFS1, WLS, WNK1, WRNIP1, WTAP, WWC3, XPO6, XPR1, XRN2, YAP1, YBX1, YBX3, YEATS2, YIF1A, ZBTB21, ZBTB44, ZBTB5, ZBTB7A, ZC3H13, ZC3H18, ZC3H4, ZC3H6, ZC3H7B, ZC3HAV1, ZC3HC1, ZCCHC8, ZCRB1, ZDHHC20, ZEB2, ZFP91, ZFR, ZKSCAN1, ZMYM3, ZMYM4, ZNF106, ZNF326, ZNF358, ZNF395, ZNF608, ZNF609, ZNF638, ZNF84, ZRANB2, ZYX

Column: MSB-14-e7858-s005.xlsx-24_Hsp90ivsBRAFi-Gene_names_1
Caption: ~7,000 proteins and ~15,500 phosphosites with a localization probability > 0.75 (Dataset EV2 and **EV3**)  Dataset EV3  Click here for additional data file
Genes (1057): AAK1, ABCF1, ABI2, ABL2, ACACA, ACAP2, ACIN1, ACOT8, ACOX1, ACSS2, ACTB, ADAM9, ADAR, ADCY6, ADD3, ADNP, AFAP1, AFDN, AFF4, AHCTF1, AHNAK, AHNAK2, AKAP11, AKAP12, AKAP13, AKT1, AKT1S1, ALDOA, ALG3, ALS2, ALYREF, AMOTL2, AMPD2, ANK3, ANKRD13D, ANKRD17, ANKS1A, ANLN, ANTXR1, ANXA1, ANXA2, AP3D1, APBB2, APC, APP, ARAP1, ARB2A, ARFGAP1, ARFGAP2, ARFGEF1, ARFGEF2, ARHGAP12, ARHGAP21, ARHGAP23, ARHGAP31, ARHGAP32, ARHGAP35, ARHGAP39, ARHGAP5, ARHGDIA, ARHGEF11, ARHGEF12, ARHGEF17, ARHGEF18, ARHGEF2, ARHGEF5, ARHGEF6, ARHGEF7, ARID1A, ARID4B, ARL6IP4, ARMC10, ARMCX3, ARRB1, ASAP1, ASF1A, ASMTL, ATL1, ATN1, ATP1A1, ATP2A2, ATRX, ATXN2, ATXN2L, BABAM1, BAG6, BCAR1, BCL6, BCL9, BCL9L, BCLAF1, BCR, BET1, BMI1, BMP2K, BMS1, BNIP3L, BOD1L1, BRAF, BTAF1, BUD13, BYSL, C1QBP, C1orf21, C2CD5, CAD, CADM4, CALD1, CALR, CALU, CAMK2D, CAMK2G, CAMK4, CAMSAP1, CAMSAP2, CANX, CAPZB, CARMIL1, CASC3, CASP3, CAST, CAV1, CAVIN1, CAVIN3, CBFB, CBY1, CCAR2, CCDC86, CCDC93, CCDC9B, CCNY, CD2AP, CD2BP2, CD44, CD99, CDC37, CDC42BPA, CDC42BPB, CDC42EP1, CDC42EP3, CDC42EP4, CDCA3, CDK11B, CDK12, CDK13, CDK14, CDK16, CDK2, CDKN2AIP, CDR2, CEP131, CEP164, CEP170, CEP170B, CEP192, CEP250, CEP41, CEP43, CERS2, CERT1, CFL1, CGN, CHAMP1, CHD1, CHD4, CHD8, CHD9, CHMP2B, CHMP4B, CHRM3, CIC, CIRBP, CKAP4, CLASP1, CLASP2, CLCC1, CLIC1, CLINT1, CLIP4, CLTA, CNN3, CNNM3, CNOT11, CNOT12, CNOT2, CNOT4, CNP, CNR1, COIL, COLGALT1, COPA, COPS8, CREBBP, CRTC1, CRYBG3, CSRP1, CTNNA1, CTNNA3, CTNND1, CTTN, CTTNBP2NL, CUL4B, CUX1, CWC25, CYBRD1, DAAM1, DAB2, DAG1, DBN1, DCBLD2, DCLK1, DCP1A, DDB2, DDX10, DDX20, DDX21, DDX24, DDX47, DEK, DENND4A, DENND4C, DGCR8, DHCR7, DHX16, DIDO1, DIP2B, DKC1, DLC1, DLGAP4, DMXL1, DMXL2, DNAJB6, DNAJC2, DNAJC25, DNAJC6, DNAJC9, DOCK10, DOCK5, DOCK6, DOCK7, DOCK9, DPF2, DPH7, DRP2, DST, DSTN, DTD1, DVL3, DYNC1I2, DYRK1A, EDC3, EEF1B2, EEF2K, EFR3B, EHBP1, EHMT2, EIF2A, EIF2AK1, EIF2S2, EIF3C, EIF3G, EIF3H, EIF4B, EIF4EBP1, EIF4ENIF1, EIF4G2, EIF4H, EIF5B, ELF1, ELOA, EML4, ENO1, ENTR1, EP400, EPB41L2, EPHA2, EPN2, EPS15, EPS15L1, EPS8, ERBIN, ERCC5, ERICH1, ERMN, ESYT2, EVA1A, EVI5, EWSR1, EXOC1, EXOC4, EZH2, F2R, FAM110B, FAM114A1, FAM120A, FAM171A1, FAM219A, FAM53C, FARP1, FARP2, FERMT2, FERMT3, FHIP2B, FIP1L1, FKBP15, FKBP5, FLII, FLNC, FMN2, FMNL2, FNBP1L, FNIP1, FOSL2, FOXJ2, FOXJ3, FOXK1, FOXK2, FOXO3, FRMD5, FUS, FXR1, FXR2, FYN, FYTTD1, GAB1, GAPDH, GAPVD1, GAREM1, GARRE1, GBF1, GCN1, GFPT1, GIGYF2, GLCCI1, GLCE, GOLGA4, GOLM1, GOLM2, GPATCH2, GPATCH8, GPHN, GPKOW, GRK6, GSTCD, GTF2B, GTF2F1, GTF2I, GTF3C1, GTF3C2, GTF3C4, GTPBP4, GUCY1A1, GYS1, H1-10, H1-4, HCFC1, HDAC7, HDAC9, HDGF, HDGFL2, HDLBP, HEATR6, HEBP2, HECTD1, HECTD4, HERC1, HERC2, HEXIM2, HIPK2, HIVEP3, HLA-B, HMGA1, HMGN1, HMGXB4, HNRNPA2B1, HNRNPK, HNRNPLL, HNRNPM, HNRNPUL2, HPS5, HSD17B7, HSF1, HSP90AA1, HSP90B1, HSPA1B, HSPA4, HSPB1, HSPD1, HSPH1, HTATSF1, HTT, HUWE1, HYCC1, IBTK, IFI16, IGF2R, IGFBP3, IL1RAP, INF2, INO80B, INPP5F, INTS3, IQGAP1, IQSEC2, IRF2BPL, IRS1, IRS2, ITGA3, ITGB1, ITGB8, ITPR3, ITPRID2, ITSN1, ITSN2, IVNS1ABP, JAKMIP2, JDP2, JMY, JPH1, JUN, KANK2, KAT7, KATNIP, KCNQ3, KCTD1, KCTD12, KCTD15, KDM5C, KHSRP, KIAA0930, KIAA1143, KIAA1549L, KIF13B, KIF1B, KIF23, KIF2C, KIRREL1, KLC1, KLC2, KLF12, KLHDC4, KMT2C, KNOP1, KPNA3, KRCC1, KSR1, KTN1, L1CAM, LARP1, LARP4, LARP4B, LARP7, LAS1L, LATS1, LEMD2, LGALS3BP, LIG1, LIG3, LIMA1, LIMCH1, LIMD1, LMBRD2, LMF2, LMNA, LMO7, LMTK2, LOXL4, LPCAT2, LRRFIP1, LRRFIP2, LRWD1, LUC7L2, LYST, LZTS1, LZTS2, M6PR, MACF1, MAGED2, MAP1A, MAP1B, MAP1S, MAP2, MAP2K2, MAP3K11, MAP4, MAP4K4, MAP4K5, MAP7D1, MAPK1, MAPK1IP1L, MAPK8IP3, MARCKS, MARCKSL1, MARK3, MAST2, MATR3, MAVS, MBOAT2, MBOAT7, MCAM, MCC, MDC1, MDFIC, MDN1, MECP2, MED1, MED12, MED9, MEPCE, MGA, MICALL2, MID1, MIDEAS, MINK1, MKI67, MOSPD2, MPRIP, MSH6, MSN, MTDH, MTM1, MTMR1, MTMR12, MTSS2, MTUS1, MTX3, MVB12A, MYBBP1A, MYH10, MYO18A, MYO1C, MYO1E, MYO9B, MYOF, N4BP1, NAA35, NAB2, NAF1, NAGK, NAP1L4, NASP, NAV1, NAV3, NCAM1, NCBP1, NCK1, NCOA7, NCOR1, NCOR2, NDRG1, NDRG2, NECTIN3, NEDD4L, NEK1, NELFB, NELFE, NES, NF1, NF2, NFATC2, NFIC, NFIX, NFRKB, NFX1, NGDN, NGFR, NHSL1, NIBAN1, NIBAN2, NIPBL, NKAP, NME1, NME2, NOC2L, NOL4L, NOP56, NOP58, NOS1AP, NPM1, NR3C1, NRBP1, NRF1, NSF, NSFL1C, NSUN2, NT5C, NUCKS1, NUCLEOLIN, NUFIP2, NUMA1, NUP107, NUP153, NUP205, NUP214, NUP98, OGFR, OLFML2A, OSBP, OSBPL11, OSBPL3, OSBPL9, OSMR, OSTM1, OTUD4, OXR1, PABIR1, PACS2, PAK1, PAK2, PALLD, PALM2AKAP2, PAM, PANK2, PARD3B, PARG, PARN, PARP12, PARVA, PAWR, PAXBP1, PCDH1, PCDH7, PCDHGC3, PCF11, PCM1, PCNP, PCNT, PCYT1A, PDCD4, PDE1C, PDIA4, PDLIM5, PDPK1, PDS5A, PDS5B, PDZRN3, PEA15, PEAK1, PEX1, PEX19, PEX5L, PFKFB3, PFKP, PGRMC1, PHACTR4, PHF2, PHF6, PHIP, PHLDA2, PHLDA3, PHLDB1, PHLDB2, PHRF1, PI4K2A, PI4KB, PIAS1, PIEZO1, PITPNB, PJA2, PKM, PKN1, PKP2, PKP4, PLA2G4A, PLCL1, PLEC, PLEKHA2, PLEKHA5, PLEKHG1, PLEKHM2, PLEKHO2, PLIN3, PLP1, PNN, POLD3, POLR2A, POLR3E, POMT2, POU3F2, PPAN, PPFIA4, PPFIBP1, PPFIBP2, PPID, PPP1R12A, PPP1R12B, PPP1R12C, PPP1R9B, PPP2R5C, PPP4R2, PPP4R3A, PRCC, PRKAR1A, PRKAR1B, PRKAR2A, PRKAR2B, PRKCA, PRKCI, PRKD1, PRKD3, PRKDC, PRP4K, PRRC2A, PRRC2C, PRUNE2, PSEN1, PSIP1, PSMF1, PTK2, PTMS, PTPN12, PTPN14, PTPRF, PTPRZ1, PUM2, PXN, R3HDM1, RAB1A, RAB34, RABEP1, RABGEF1, RABL6, RAD18, RAD23A, RAD9A, RALBP1, RALGAPA1, RALGAPA2, RALGPS2, RANBP10, RANBP2, RAPGEF1, RAPGEF2, RASA3, RAVER1, RB1, RBBP7, RBM10, RBM14, RBM34, RBM39, RBM6, RBM7, RBM8A, RBMX, RC3H2, RCAN3, RCC1, REEP4, RELCH, REM1, REPS1, RETREG2, RETREG3, RFC1, RGCC, RHBDF1, RHBDF2, RICTOR, RIF1, RIOK2, RLF, RNF113A, RNF31, ROCK1, ROCK2, RPAP3, RPL23A, RPL27A, RPP30, RPS10, RPS27, RPS3, RPS6, RPS6KA3, RPTOR, RRAGC, RREB1, RRM2, RRP15, RSL1D1, RSRC2, RTN4, RUNX1, SAE1, SAFB2, SAMD4A, SAMHD1, SAMM50, SASH1, SCAF1, SCAF11, SCAMP1, SCAMP4, SCARF2, SCFD1, SCG2, SCRIB, SDCBP, SDF4, SEC22B, SEC61B, SEL1L, SENP3, SENP6, SERBP1, SERPINH1, SET, SETD1A, SF3B1, SGTA, SGTB, SH2D4A, SH3KBP1, SH3PXD2A, SHB, SHROOM2, SHTN1, SIN3A, SIPA1, SIPA1L2, SIRT1, SLC12A2, SLC16A1, SLC23A2, SLC2A13, SLC35A5, SLC35F1, SLC4A7, SLC6A15, SLC7A11, SLITRK1, SLK, SMARCA4, SMARCA5, SMARCAD1, SMARCC2, SMARCD2, SMARCE1, SMG7, SMN1, SND1, SNIP1, SNTB1, SNTB2, SNX17, SNX27, SNX5, SNX6, SNX9, SON, SORBS1, SORBS2, SORBS3, SOX10, SP100, SPAG9, SPATA2L, SPATS2L, SPECC1, SPEN, SPINDOC, SPP1, SPRED1, SPRED2, SPTBN1, SQSTM1, SRFBP1, SRPK2, SRRM1, SRRM2, SRSF1, SRSF10, SRSF7, SSB, SSH2, SSH3, SSR3, ST13, STARD13, STAT3, STAU2, STIM2, STIP1, STK10, STK11IP, STMN1, STMN3, STRIP1, STRN4, STT3B, STUB1, STX10, STX7, STYX, SUCO, SUDS3, SUGP2, SVIL, SYDE2, SYNJ2, SYNM, SYNPO, SYNRG, TACC2, TAF10, TAF6, TAF7, TANC1, TAOK1, TAOK3, TARBP2, TBC1D10B, TBC1D15, TBC1D2B, TBC1D4, TBC1D5, TBC1D9B, TBX2, TCEAL3, TCF12, TCOF1, TCP1, TERF2, TEX2, TF, TFPI2, TGOLN2, THRAP3, TIAM1, TIPIN, TJAP1, TJP2, TK1, TLE3, TLN1, TLN2, TMBIM1, TMEM185B, TMEM230, TMEM87A, TMEM94, TMF1, TMPO, TNC, TNIK, TNRC18, TNS2, TNS3, TOE1, TOP2A, TOR1AIP1, TOR1AIP2, TOX2, TP53BP1, TP53BP2, TPD52L2, TPR, TRAPPC10, TRIM16, TRIM2, TRIM56, TRIO, TRIP12, TRMT1, TRPM7, TRPS1, TRPT1, TRPV2, TSC22D4, TSSC4, TTC1, TTC7B, TTF1, TUBA1B, TVP23B, TWF1, TXLNA, UBAP2L, UBE3A, UBXN2B, UBXN7, UCHL3, UCKL1, ULK1, UPF2, USP20, USP24, USP32, USP4, USP47, USP8, USP9X, UTP14A, UTP18, UTP20, VAMP2, VAMP5, VAPA, VAPB, VCL, VCP, VDAC1, VDAC2, VIM, VIPAS39, VPS13D, VPS26B, WASHC2C, WBP1L, WDFY3, WDR26, WFS1, WLS, WNK1, WRNIP1, WTAP, WWC3, XPO6, XPR1, XRN2, YAP1, YBX1, YBX3, YEATS2, YIF1A, ZBTB21, ZBTB44, ZBTB5, ZBTB7A, ZC3H13, ZC3H18, ZC3H4, ZC3H6, ZC3H7B, ZC3HAV1, ZC3HC1, ZCCHC8, ZCRB1, ZDHHC20, ZEB2, ZFP36L2, ZFP91, ZFR, ZKSCAN1, ZMYM3, ZMYM4, ZNF106, ZNF326, ZNF358, ZNF395, ZNF608, ZNF609, ZNF638, ZNF84, ZRANB2, ZYX
